Paper: PMC8416908 (part 7 of 10)
Source: Rummagene, which extracts columns of genes from supplementary tables. Genes are given as human symbols even where the study used another organism, and not in the table's order.

Column: Table_1.xlsx-DEG_CODEL-Unnamed_120
Caption: study, we select the top 10, 20, 30, 50, 100, and 150 DERs (see **Supplementary Table 1**)  Click here for additional data file
Genes (66): DACT2, PLEKHS1, HPCAL4, HOMER2, PITX1, PPP1R1B, OPN1SW, TSG101, NHERF1, SNRPE, DNAAF9, TSKS, RANBP9, TFF3, TRAM1L1, BCL10, ACOX2, NDUFS1, NUDT5, TBC1D2B, INTS13, KLHDC8A, PROS1, HCN1, STRIP2, TLCD3B, RAMP3, SH2D6, TRRAP, BSDC1, TUB, SACM1L, GAL3ST3, LMF2, EVPLL, TRIM4, GPR34, CCNE1, MSLN, ERC2, CERT1, ARPC5, ZNF805, OR5AK2, AP3S2, ATP6V1H, KIN, ZNF846, TRIM3, DEPP1, PDE4A, DLL3, NKX6-2, UPP2, TEX12, CCNA2, GHRHR, CEACAM16, SIGLEC9, SHISA4, GGTLC2, CCDC149, SLC39A9, ANGPTL8, MRPL10, C20orf96

Column: Table_1.xlsx-DEG_CODEL-Unnamed_121
Caption: study, we select the top 10, 20, 30, 50, 100, and 150 DERs (see **Supplementary Table 1**)  Click here for additional data file
Genes (67): ANGPTL8, KNSTRN, GFPT2, TSG101, ADAMTS6, PITX1, DDX43, TSKS, SMAD7, STRIP2, CC2D2A, RAMP3, ZNF678, DLL4, PROS1, ABHD17B, HMBS, DACT2, KLHDC8A, SAMTOR, HOXD10, MSLN, CUEDC2, NKX6-2, EVI2B, MESP2, KIN, EVPLL, PPOX, STAM2, STXBP4, KRT222, SACM1L, BICDL2, LRMDA, FAT3, CCDC148, RFX6, PDSS1, VEGFC, PPP1R1B, MRPL10, OR5AK2, TEX12, ADAM12, RCAN3, NUDT5, ARPC5, ATP6V1H, SOX7, PDE4C, NPAS2, MTUS1, SHISA4, BCL10, PHACTR3, CEP126, DUSP26, STX1A, TRAPPC2, IL17RD, UBE3B, BTBD10, CTSZ, RHOV, TP53INP2, OPN1SW

Column: Table_1.xlsx-DEG_CODEL-Unnamed_122
Caption: study, we select the top 10, 20, 30, 50, 100, and 150 DERs (see **Supplementary Table 1**)  Click here for additional data file
Genes (62): DUSP26, SH2D6, BTBD10, UBN2, SOX7, TSG101, NUDT5, SLC15A3, PATJ, ACOT13, STAM2, ADAMTS6, PPP1R1B, ALDH3A2, STX1A, CC2D2A, CFC1B, RANBP9, SIGLEC9, SKIC2, ITGAE, HCN1, TMEM14A, NPAS3, SRRM1, MTCH1, HOXD10, TRAPPC2, CERT1, HOXA3, SACM1L, STRIP2, GPATCH11, ZNF846, DNAAF9, SLC39A9, GPR34, C20orf96, SAMTOR, CEP70, TENT5A, PLXND1, PHACTR3, KLHDC8A, BICDL2, RHOV, PPOX, ANXA11, LPL, BSDC1, FABP4, DACT2, DLL4, SCHIP1, TRIM4, ALOX15, PDSS1, KNSTRN, AP3S2, FAM194C, TCP11L1, RBP7

Column: Table_1.xlsx-DEG_CODEL-Unnamed_123
Caption: study, we select the top 10, 20, 30, 50, 100, and 150 DERs (see **Supplementary Table 1**)  Click here for additional data file
Genes (63): OR4N2, PDE4C, VEGFC, SIGLEC9, SHISA4, CUEDC2, KLHDC8A, RAB37, TRIM4, CC2D2A, RBM28, CEP70, ZNF283, EVPLL, MTUS1, SMAD7, ZNF846, LAMTOR3, DUSP26, DACT2, IDH1, FAM194C, PLXND1, PPP1R3G, TUB, STAM2, TEC, LRMDA, CAMKMT, CFC1B, STX1A, NPAS3, NKX6-2, AP3S2, MELK, ALOX15, POLN, OR5AK2, C20orf96, PHACTR3, BICDL2, CNIH1, CEP126, ZNF678, SLC39A7, ACOX2, MRPL10, EVI2B, CCDC60, TBC1D2B, ING3, TSKS, NUDT5, GHRHR, PDSS1, MPG, STRIP2, INTS13, MSLN, HMBS, ABHD17B, MS4A2, NEUROG1

Column: Table_1.xlsx-DEG_CODEL-Unnamed_124
Caption: study, we select the top 10, 20, 30, 50, 100, and 150 DERs (see **Supplementary Table 1**)  Click here for additional data file
Genes (72): IL17RD, ANXA11, VEGFC, PPM1E, CEP70, CCDC60, ZNF805, SOX7, PPP1R1B, CEP126, MN1, DNAAF9, SLC15A3, PTGR1, OR5AK2, UBE3B, NRP2, LRMDA, CUEDC2, FABP4, PLEK, FAM194C, TSG101, SRRM1, SAMTOR, ZNF846, NUDT5, STAM2, FNBP4, DLL4, OLIG1, ANGPTL8, KRT222, MTUS1, MRPL10, RHOV, EPHX3, BICDL2, TCF4, RAMP3, SMAD7, STXBP4, ERC2, MS4A2, RFX6, ZMAT3, EVPLL, SIGLEC9, ABHD17B, ACOX2, RANBP9, MSLN, DMBT1, CC2D2A, KY, AP3S2, SACM1L, TEC, TRIM3, HDHD3, TUB, FAT3, SHISA4, CCDC148, PPP1R1C, IGBP1, ZC3H4, RAB37, ADAMTS6, STRIP2, EVI2B, TRRAP

Column: Table_1.xlsx-DEG_CODEL-Unnamed_125
Caption: study, we select the top 10, 20, 30, 50, 100, and 150 DERs (see **Supplementary Table 1**)  Click here for additional data file
Genes (65): BICDL2, SEMA3B, TP53INP2, CEP70, CDH22, PHACTR3, G6PC2, TRIM3, PDE4A, MS4A2, ZNF846, SLC25A4, PBXIP1, TFF3, SRRM1, OR4N2, NDUFS1, MSLN, TSG101, HERC5, TEC, SKIC2, RFX6, TRIM4, STRIP2, BTBD10, PPP1R1C, CEACAM16, SH2D6, HPCAL4, INTS13, PATZ1, TUB, STXBP4, TRRAP, TBC1D2B, TRAPPC2, DMBT1, CACNA1C, ZNF805, ACOX2, KDELR1, ATP2A3, CFC1B, CC2D2A, DUSP26, TSKS, OR5AK2, IGBP1, LPL, HOXD10, OPN1SW, PDE4C, TRAM1L1, ARPC5, ALOX15, GPR34, KRIT1, VEGFC, SACM1L, HOXA3, STAM2, PPP1R1B, RNASE1, CCDC60

Column: Table_1.xlsx-DEG_CODEL-Unnamed_126
Caption: study, we select the top 10, 20, 30, 50, 100, and 150 DERs (see **Supplementary Table 1**)  Click here for additional data file
Genes (64): CERT1, OR4N2, TUB, CEP126, TMEM219, ZNF846, LRMDA, SMAD7, BICDL2, NUDT5, TBC1D2B, DLL3, MRPL10, CCDC60, TSG101, PLXND1, PPP1R1B, PPOX, BCL10, MSLN, BTBD10, ABHD17B, KNSTRN, PLEK, SACM1L, NDUFS1, CC2D2A, TMEM59, TEC, ALOX15, PDSS1, DNAAF9, CCDC134, NRP2, CAMSAP2, CFC1B, SRRM1, KIN, TENT5A, MTUS1, HOXD10, TRRAP, CACNA1C, MRPS18B, EVPLL, MESP2, DUSP26, SH2D6, DLL4, FAM25G, TEX12, NPAS2, AP5S1, STRIP2, ASB2, ACOX2, OR5AK2, CEP70, RAMP3, INTS13, SOX7, STAM2, ARPC5, BSDC1

Column: Table_1.xlsx-DEG_CODEL-Unnamed_127
Caption: study, we select the top 10, 20, 30, 50, 100, and 150 DERs (see **Supplementary Table 1**)  Click here for additional data file
Genes (66): NDUFS1, TMEM59, ZNF678, POLN, VEGFC, CACNA1C, GPR34, OR5AK2, PPP1R1C, TEX12, ACOX2, UBE3B, NUDT5, ABHD17B, STRIP2, MSLN, COL5A2, BICDL2, MPG, BSDC1, HDHD3, RHOV, STAM2, CEP70, TRRAP, DMBT1, LPL, PPP1R1B, HOXD10, CFC1B, RAB37, ALOX15, OPN1SW, SLC15A3, ASB2, SACM1L, SH2D6, TEC, TCP11L1, FBXW12, UPP2, PHACTR3, AP3S2, MRPL10, NKX6-2, PDSS1, MTUS1, OR4N2, EVI2B, DEPP1, TSG101, STX1A, RANBP9, IL17RD, TENT5A, TSLIG3A, CCNA2, CNIH1, EVPLL, TUB, PLEK, TSKS, DLL4, HOMER2, HPCAL4, MRPS18B

Column: Table_1.xlsx-DEG_CODEL-Unnamed_128
Caption: study, we select the top 10, 20, 30, 50, 100, and 150 DERs (see **Supplementary Table 1**)  Click here for additional data file
Genes (67): ATP6V1H, CEP126, MRPL10, INTS13, TRAM1L1, MSLN, ZNF805, MTCH1, ACE2, HOXD10, VEGFC, OR5AK2, NDP, CACNA1C, STRIP2, ERC2, SMAD7, NUDT5, KLHDC8A, ALDH3A2, CBFA2T2, TFF3, PPP1R1B, GHRHR, HCN1, C20orf96, PLXND1, ABHD17B, PDE4C, NDUFS1, SHISA4, ZNF846, IGBP1, EVI2B, CCDC148, RAMP3, AP3S2, STX1A, RANBP9, TRAPPC2, PPOX, KRT222, RHOV, ITSN1, ZC3H4, ABCD2, OPN1SW, TEX12, ASPHD2, NPAS2, DMBT1, DLL4, RFX6, PITX1, BICDL2, TSG101, LPL, NHERF1, LAMTOR3, CERT1, PBXIP1, UPP2, PPP1R1C, PHACTR3, FNBP4, STAM2, ASB2

Column: Table_1.xlsx-DEG_CODEL-Unnamed_129
Caption: study, we select the top 10, 20, 30, 50, 100, and 150 DERs (see **Supplementary Table 1**)  Click here for additional data file
Genes (76): AP3S2, KRT222, OR5AK2, BLVRA, SMAD7, LRMDA, VEGFC, KIN, TFF3, HMBS, PDSS1, CUEDC2, DLL3, KLHDC8A, PSMD2, PROS1, SOX7, CT83, PPOX, KY, ZNF805, ARPC5, EFR3B, LPL, SAMTOR, GHRHR, PPP1R1C, UPP2, STX1A, TRIM4, KNSTRN, ACE2, RNASE1, ALDH3A2, ALOX15, STAM2, GPR34, RAB37, PHACTR3, ELOVL6, CCDC148, DCAF4, INTS13, SLC15A3, RBP7, TSKS, IGBP1, ADAMTS6, FAM13C, SIGLEC9, ACOX2, ABHD17B, RAMP3, RANBP9, TCF4, PLA2G12B, NUDT5, TSG101, HOXD10, ERC2, PITX1, PDE4C, MESP2, SACM1L, EVPLL, NDUFS1, SH2D6, MTUS1, NKX6-2, SRRM1, TUB, LAMTOR3, DACT2, EVI2B, PLEK, PPP1R3G

Column: Table_1.xlsx-DEG_CODEL-Unnamed_130
Caption: study, we select the top 10, 20, 30, 50, 100, and 150 DERs (see **Supplementary Table 1**)  Click here for additional data file
Genes (68): DMBT1, TLCD3B, CNIH1, HOXA3, CACNA1C, PPP1R3G, AP3S2, HPCAL4, MS4A2, CHCHD7, MRPL10, TRAPPC2, RBP7, TENT5A, OR5AK2, GHRHR, ZNF805, SH2D6, RFX6, C20orf96, VEGFC, BTBD10, CCDC148, UPP2, ABHD17B, ZNF678, MRPS18B, ITSN1, FRYL, CCDC60, TRIM3, ALOX15, CEP70, RAB37, ATP6V1H, UPRT, ZNF846, NDUFS1, TSG101, BSDC1, PPM1L, AK8, LPL, HOXD10, ANXA11, BCL10, LAMTOR3, MSLN, OPN1SW, HMG20B, STRIP2, ZC3H4, INTS13, TBC1D2B, PDE4C, ANGPTL8, STAM2, LRMDA, CEP126, HCN1, BICDL2, OR4N2, PPOX, SLC39A9, PBXIP1, TSLIG3A, SIGLEC9, NUDT5

Column: Table_1.xlsx-DEG_CODEL-Unnamed_131
Caption: study, we select the top 10, 20, 30, 50, 100, and 150 DERs (see **Supplementary Table 1**)  Click here for additional data file
Genes (65): PPOX, ZNF57, CFC1B, IL17RD, TEC, DEFB112, ADAMTS6, TMEM14A, MESP2, LRRC63, PPP1R1B, TUB, KIN, HMBS, VEGFC, TRIM3, CTSZ, GDA, SRRM1, PLXND1, SACM1L, HOXA3, GHRHR, CACNA1C, TRRAP, GAS6, ANGPTL8, RAMP3, ACOX2, MSLN, ZNF805, EVI2B, SOX7, NDUFS1, GAL3ST3, OR5AK2, LRMDA, BSDC1, CDH19, GPR34, SH2D6, PTGR1, DLL4, MTUS1, CC2D2A, KRT222, C20orf96, HDHD3, RPL10L, CUEDC2, ACE2, TEX12, ELOVL6, QRICH2, VGLL1, TCP11L1, PSMD2, ABHD17B, RAB37, RPL26L1, ALDH3A2, UPP2, PITX1, KNSTRN, PPP1R1C

Column: Table_1.xlsx-DEG_CODEL-Unnamed_132
Caption: study, we select the top 10, 20, 30, 50, 100, and 150 DERs (see **Supplementary Table 1**)  Click here for additional data file
Genes (63): FNBP4, HOMER2, LMF2, VEGFC, CACNA1C, HOXA3, CCNE1, KIN, KLHDC8A, ERC2, STX1A, NDUFS1, ARPC5, TLCD3B, PPP1R1B, CEACAM16, CEP126, SMAD7, UPP2, BTBD10, SH2D6, ZNF805, FAM25G, IDH1, ACE2, TRIM3, MAGEB16, KDELR1, IGBP1, EVPLL, TRAM1L1, RHOV, MC2R, PDE4C, STRIP2, OR5AK2, ANGPTL8, PDE4A, TEC, RFX6, NUDT5, INTS13, RAB37, CBFA2T2, ALOX15, ACOX2, CC2D2A, PLXND1, TEX12, MRPL10, OPN1SW, ABHD17B, POLN, GHRHR, CCDC60, TFF3, DLL4, TENT5A, GPATCH11, HOXD10, GGTLC2, C20orf96, TCP11L1

Column: Table_1.xlsx-DEG_CODEL-Unnamed_133
Caption: study, we select the top 10, 20, 30, 50, 100, and 150 DERs (see **Supplementary Table 1**)  Click here for additional data file
Genes (70): KLHDC8A, RNASE1, MS4A2, RAB37, TCP11L1, GHRHR, LAMTOR3, OR5AK2, TMEM59, TRIM3, TLCD3B, PPOX, ZNF678, TBC1D2B, CCNA2, OPN1SW, TEC, STAM2, NPAS3, DEPP1, RANBP9, ABHD17B, HOXA3, CGB8, PDE4A, RFX6, TUB, C20orf96, MESP2, SLC39A9, ADAM12, TFF3, LRMDA, MSLN, STRIP2, NRP2, HOMER2, SH2D6, ASB2, CCDC149, PPP1R1C, PLEK, KNSTRN, SOX7, CRYZL1, EVPLL, CEP126, SMAD7, ACOX2, GAL3ST3, FAM25G, AP3S2, BICDL2, PPP1R1B, TSG101, HPCAL4, TP53INP2, KRT222, ARPC5, OPN1LW, MRPL10, VEGFC, NUDT5, INTS13, PTGR1, EVI2B, BSDC1, RAMP3, SHISA4, ANXA11

Column: Table_1.xlsx-DEG_CODEL-Unnamed_134
Caption: study, we select the top 10, 20, 30, 50, 100, and 150 DERs (see **Supplementary Table 1**)  Click here for additional data file
Genes (66): EVPLL, TMEM14A, PLEK, ACOX2, POLN, SH2D6, DLL3, MRPS7, ACOT13, TRIM4, MSLN, EEF1A1, SMAD7, PITX1, KLHDC8A, ZNF678, OR4N2, STAM2, PPP1R1B, TBC1D2B, ITSN1, GPATCH11, FNBP4, ALOX15, AP3S2, RBP7, KNSTRN, NKX6-2, DEPP1, PTGR1, PPP1R1C, RPL26L1, ZNF846, CTSZ, TRIM3, NHERF1, PPOX, EFR3B, ABHD17B, CEP70, CDH19, CCDC148, DLL4, HOXA3, PHACTR3, CCDC60, PCNT, ARPC5, RFX6, GHRHR, NAT9, TRAM1L1, SLC15A3, TSKS, TSG101, NUDT5, MRPL10, PPM1E, ATP2A3, TEC, KLHDC2, TFF3, LPL, DUSP26, PDE4A, TEX12

Column: Table_1.xlsx-DEG_CODEL-Unnamed_135
Caption: study, we select the top 10, 20, 30, 50, 100, and 150 DERs (see **Supplementary Table 1**)  Click here for additional data file
Genes (69): PPM1E, ADAM12, POLN, ELOVL6, SPEM2, CCDC60, PSMD2, ABHD17B, PPP1R1C, AK8, SRRM1, MTUS1, ERC2, EEF1A1, ANXA11, ALOX15, HCN1, SH2D6, LMF2, UBE3B, SLC15A3, MRPS18B, BTBD9, FAM25G, RANBP9, NDUFS1, TMEM14A, PPOX, PTGR1, PDSS1, KRTAP19-4, CEP126, HERC5, FAT3, ACSM2B, RBP7, KRT222, UBN2, HPCAL4, CACNA1C, CEP70, SOX7, OR5AK2, BICDL2, LRMDA, MRPL10, RPL26L1, DLL4, KNSTRN, KLHDC8A, TENT5A, MTCH1, ARPC5, ASPHD2, CCNE1, INTS13, ANGPTL8, NKX6-2, CCDC148, ING3, DACT2, CCDC149, GPR34, RAMP3, DUSP26, UPRT, EVI2B, OR4N2, OPN1SW

Column: Table_1.xlsx-DEG_CODEL-Unnamed_136
Caption: study, we select the top 10, 20, 30, 50, 100, and 150 DERs (see **Supplementary Table 1**)  Click here for additional data file
Genes (73): HERC5, IL17RD, CCDC149, PDE4C, GAL3ST3, CTSZ, MAGEB16, FETUB, DMBT1, POLN, VAMP1, ATP6V1H, CCDC60, SHISA4, RBP7, MRPL10, ITGAE, NKX6-2, TMEM219, ARPC5, STAM2, LSS, MPG, CCDC148, TP53INP2, PHACTR3, CC2D2A, TSG101, SMAD7, HCN1, TMEM59, SIGLEC9, HOXD10, ZNF846, RFX6, ING3, MESP2, LMF2, MRPS18B, IGBP1, SRRM1, ERC2, BICDL2, LPL, NUDT5, DLL3, KNSTRN, TEX12, MSLN, NAT9, STRIP2, PLXND1, GPR34, HDHD3, EVI2B, CEP70, ACOT13, DEFB136, PDE4A, MTCH1, TCP11L1, ALOX15, SLC39A9, STX1A, HOXA3, OR4N2, CNIH1, TEC, INTS13, OPN1SW, AP3S2, CFC1B, EEF1A1

Column: Table_1.xlsx-DEG_CODEL-Unnamed_137
Caption: study, we select the top 10, 20, 30, 50, 100, and 150 DERs (see **Supplementary Table 1**)  Click here for additional data file
Genes (74): NUDT5, NPAS2, HOXD10, DRD1, HPCAL4, ZC3H4, ATP6V1H, PPOX, STAM2, CFC1B, ALOX15, AP3S2, TSKS, IL17RD, OPN1SW, RAMP3, UPP2, CCDC149, OR4N2, POLN, LRMDA, MAGEB16, GPATCH11, PLEK, SHISA4, FAT3, GHRHR, PDSS1, MTCH1, TRAM1L1, ERC2, TEX12, SH2D6, RCAN3, KNSTRN, NDUFS1, DEFB136, HOXA3, ACOX2, TLCD3B, SOX7, STRIP2, MC2R, INTS13, TSLIG3A, PDE4C, RHOV, VEGFC, MTUS1, MAU2, YJU2, DNAAF9, RFX6, NPAS3, ZNF678, OR5AK2, SRRM1, SMAD7, ZMAT3, LAMTOR3, BICDL2, ZNF805, CACNA1C, KRT222, MRPL10, ITSN1, ALDH3A2, TEC, TRAPPC2, IDH1, KIN, TENT5A, ABHD17B, STX1A

Column: Table_1.xlsx-DEG_CODEL-Unnamed_138
Caption: study, we select the top 10, 20, 30, 50, 100, and 150 DERs (see **Supplementary Table 1**)  Click here for additional data file
Genes (58): NKX6-2, LAMTOR3, SRRM1, SACM1L, RAMP3, GHRHR, SLC39A9, ITSN1, POLN, STAM2, IL17RD, HPCAL4, C20orf96, TUB, ERC2, PDE4C, GPATCH11, PPP1R1B, ACOT13, CC2D2A, KIN, ANGPTL8, SOX7, HOXD10, SMAD7, PITX1, SHISA4, IGBP1, EVPLL, OR7D4, LPL, MTCH1, ASPHD2, FAM25G, MRPL10, BICDL2, KNSTRN, OR4N2, BTBD10, TSG101, OR5AK2, CACNA1C, TRIM4, TMEM14A, GPR34, MTUS1, UBN2, MSLN, ATP6V1H, TENT5A, FAM13C, HOXA3, PPOX, SIGLEC9, CTSZ, NPAS2, PTGR1, KLHDC8A

Column: Table_1.xlsx-DEG_CODEL-Unnamed_139
Caption: study, we select the top 10, 20, 30, 50, 100, and 150 DERs (see **Supplementary Table 1**)  Click here for additional data file
Genes (61): ACE2, LAMTOR3, STRIP2, LPL, ZNF805, SRRM1, PDSS1, KNSTRN, RNASE1, SLC15A3, SOX7, CFC1B, NAA20, SLC39A9, GPR34, ING3, HMBS, ANGPTL8, KRTAP19-4, RFX6, BABAM1, CEP70, SHISA4, LRMDA, MTUS1, EVPLL, AP3S2, PPP1R1C, TRIM3, EVI2B, NPAS2, ITSN1, MRPL10, MSLN, HOMER2, MAU2, HOXD10, BTBD10, DEPP1, TEX12, MTCH1, GHRHR, HERC5, ZNF57, INTS13, GIPC2, ZNF846, SMAD7, SIGLEC9, VEGFC, HDHD3, RAMP3, PLEK, ADAM12, TSG101, CCDC148, NPAS3, IL17RD, PPP1R1B, OR5AK2, PTGR1

Column: Table_1.xlsx-DEG_CODEL-Unnamed_140
Caption: study, we select the top 10, 20, 30, 50, 100, and 150 DERs (see **Supplementary Table 1**)  Click here for additional data file
Genes (70): TSKS, ANGPTL8, BSDC1, DUSP26, C20orf96, LAMTOR3, CEP70, AP3S2, KLHDC8A, ZNF678, DMBT1, KNSTRN, FETUB, BTBD10, TENT5A, NPAS2, INTS13, CHD1L, CCNA2, HOXD10, STX1A, ERC2, NPAS3, ARPC5, TRAPPC2, SOX7, RPL26L1, SMAD7, SRRM1, LPL, ADAM12, UPP2, CCNE1, STRIP2, NKX6-2, ZNF805, RAMP3, RPL10L, RFX6, MTUS1, ABHD17B, CACNA1C, ATP6V1D, POLN, EVI2B, PTGR1, FXR1, OLIG1, SEMA3B, HMBS, CNIH1, SNRPE, VEGFC, EVPLL, SIGLEC9, KIN, PDE4A, UBN2, CAMKMT, SLC6A3, OR5AK2, SMG8, SH2D6, MRPS18B, HCN1, TSG101, GHRHR, TEC, PSMD2, CEP126

Column: Table_1.xlsx-DEG_CODEL-Unnamed_141
Caption: study, we select the top 10, 20, 30, 50, 100, and 150 DERs (see **Supplementary Table 1**)  Click here for additional data file
Genes (69): PHACTR3, BICDL2, RFX6, BSDC1, ADAM12, CCDC60, STRIP2, POLN, TSLIG3A, DNAAF9, HOXA3, NRP2, SAMTOR, MSLN, NPAS3, IL17RD, GPR34, PRR30, RANBP9, PLXND1, ZNF57, HOXD10, SRRM1, SIGLEC9, NDUFS1, ATP6V1H, GPATCH11, ZNF805, SACM1L, MRPL10, TUB, TRRAP, SMG8, PDSS1, ARPC5, LRMDA, CEP126, SMAD7, SOX7, TMEM59, CEP70, FAM194C, UPP2, FAM25G, GAL3ST3, A2M, UBN2, TRAM1L1, PLEK, INTS13, KNSTRN, PTGR1, XAB2, KIN, LPL, DLL4, DLL3, PLEKHS1, PABPC4, TEX12, TSG101, NDP, PPP1R1C, SNRPE, OR5AK2, TRAPPC2, ING3, ADAMTS6, CCDC148

Column: Table_1.xlsx-DEG_CODEL-Unnamed_142
Caption: study, we select the top 10, 20, 30, 50, 100, and 150 DERs (see **Supplementary Table 1**)  Click here for additional data file
Genes (68): SHISA4, FAM25G, TENT5A, OR5AK2, ZNF805, VEGFC, ZNF678, CCNA2, KLHDC8A, CCDC148, ADAM12, CEACAM16, ALOX15, ACE2, EVPLL, PCNT, TRIM3, EVI2B, ABHD14A-ACY1, KIN, OPN1SW, LRMDA, ARPC5, HOXD10, DMBT1, CNIH1, IDH1, GPATCH11, SPRR2D, RAB37, SOX7, PPP1R1C, DUSP26, NDUFS1, ANGPTL8, NHERF2, BSDC1, HPCAL4, PPOX, FETUB, SMAD7, TMEM59, KRT222, KNSTRN, CERT1, C20orf96, INTS13, ZNF57, DLL3, TSG101, SIGLEC9, TRRAP, CEP126, CC2D2A, RFX6, TRAPPC2, ALDH3A2, SH2D6, TEC, NUDT5, MESP2, TEX12, PDE4C, OR4N2, GPR34, UBE3B, UPP2, PLEK

Column: Table_1.xlsx-DEG_CODEL-Unnamed_143
Caption: study, we select the top 10, 20, 30, 50, 100, and 150 DERs (see **Supplementary Table 1**)  Click here for additional data file
Genes (66): ELOVL6, GAS6, GAL3ST3, HPCAL4, CCNE1, MTCH1, PDSS1, TEX12, ARPC5, C20orf96, ADAM12, CEP126, INTS13, PLEK, ACSM2B, HCN1, PLXND1, ZNF805, OR4N2, LPL, STRIP2, TRRAP, CCDC149, HOXA3, VEGFC, PCNT, RFX6, DACT2, RBM28, OPN1SW, PTGR1, HOXD10, BICDL2, ANGPTL8, CNIH1, TCP11L1, MPG, DNAAF9, NDUFS1, NKX6-2, BSDC1, SLC39A9, TEC, TRIM4, TSKS, FETUB, NUDT5, ITSN1, SLC15A3, KRT222, DUSP26, KIN, BABAM1, HOMER2, STX1A, FABP4, ALPK2, TBC1D2B, TRAPPC2, OLIG1, NPAS3, SH2D6, TENT5A, ADAMTS6, TSG101, STAM2

Column: Table_1.xlsx-DEG_CODEL-Unnamed_144
Caption: study, we select the top 10, 20, 30, 50, 100, and 150 DERs (see **Supplementary Table 1**)  Click here for additional data file
Genes (65): LAMTOR3, SOX7, ALPK2, PPP1R1B, FAM25G, ADAM12, HERC5, TP53INP2, BICDL2, HOXD10, SMG8, TSG101, PDSS1, TBC1D2B, NUDT5, SH2D6, IL17RD, OR5AK2, TUB, CCDC148, TSKS, CAMKMT, TRAPPC2, PPOX, ATP6V1H, KNSTRN, PLEK, PLXND1, PDE4C, RFX6, TSLIG3A, CFC1B, ZNF783, CEP126, OPN1SW, TENT5A, SIGLEC9, BSDC1, GAL3ST3, KLHDC8A, ZNF805, ARPC5, POLN, SLC2A5, MTCH1, CCNA2, NDUFS1, RBM28, MRPL10, TMEM14A, CERT1, VEGFC, TEC, KIN, ACE2, ZNF283, MSLN, ING3, FETUB, HPCAL4, GHRHR, TEX12, MRPS18B, PPP1R1C, SRRM1

Column: Table_1.xlsx-DEG_CODEL-Unnamed_145
Caption: study, we select the top 10, 20, 30, 50, 100, and 150 DERs (see **Supplementary Table 1**)  Click here for additional data file
Genes (72): SEL1L, PDSS1, ABHD17B, RANBP9, STX1A, DLL4, PPOX, FETUB, ITPR1, TMEM59, ASB2, CEP126, INTS13, HCN1, TSKS, SACM1L, RPL26L1, MRPL10, TCP11L1, C8orf76, CC2D2A, GHRHR, EVPLL, TRAM1L1, CAMKMT, SLC15A3, UPP2, ZNF846, ITSN1, SAMTOR, ERC2, TSG101, CNIH1, PLEK, TEC, EVI2B, EEF1A1, PCNT, KIN, ACOX2, RAB37, GFPT2, HOXA3, ANGPTL8, G6PC2, ADAM12, HOXD10, HMBS, SMAD7, CEP70, JPH1, POLN, CCNA2, EFR3B, ZNF678, PSMD2, TP53INP2, SIGLEC9, CCDC148, CTSZ, SRRM1, RAMP3, SH2D6, VEGFC, OR5AK2, SLC39A9, DRAM2, SOX7, KLHDC8A, ALDH3A2, GGTLC2, TCF7L1

Column: Table_1.xlsx-DEG_CODEL-Unnamed_146
Caption: study, we select the top 10, 20, 30, 50, 100, and 150 DERs (see **Supplementary Table 1**)  Click here for additional data file
Genes (73): CUEDC2, ATP6V1H, NPAS3, UPRT, PTGR1, NAXD, SOX7, ERC2, CBFA2T2, OR4N2, CCDC148, INTS13, ZNF706, ZNF57, TRIM4, PRXL2A, EVI2B, ADAM12, TBC1D2B, FAM25G, RNASE1, TEC, TMEM219, HOMER2, TENT5A, ARPC5, NAT9, RAMP3, HPCAL4, HOXA3, STRIP2, NRP2, SCHIP1, CCNE1, DLL3, UBN2, HDHD3, OPN1SW, CEP70, CEP126, DRD1, FETUB, KLHDC8A, EVPLL, DDX43, OLIG1, CNIH1, SLC39A9, PITX1, AP3S2, SIGLEC9, TSKS, TRAM1L1, DNAAF9, SH2D6, GPR34, AK8, HOXD10, ITSN1, RANBP9, GDA, STAM2, POLN, ACOT13, CC2D2A, TSG101, VEGFC, SHISA4, LPL, C20orf96, TP53INP2, SAMTOR, DLL4

Column: Table_1.xlsx-DEG_CODEL-Unnamed_147
Caption: study, we select the top 10, 20, 30, 50, 100, and 150 DERs (see **Supplementary Table 1**)  Click here for additional data file
Genes (69): MTCH1, TMEM14A, RAB37, ACE2, HDHD3, LMF2, BTBD10, COL5A2, SRRM1, PITX1, PSMD2, SLC15A3, EFR3B, ESF1, EVI2B, AP3S2, PPP1R1B, DLL3, CUEDC2, ITGAE, DLL4, IDH1, TSG101, OR4N2, PPOX, NKX6-2, CACNA1C, QRICH2, TMEM59, SIGLEC9, ALDH3A2, KIN, TSKS, ZNF805, TUB, EVPLL, C20orf96, TLCD3B, SH2D6, PPP1R3G, CNIH1, HPCAL4, TRRAP, TRAPPC2, CBFA2T2, TRAM1L1, STAM2, MRPL10, TEX12, PLEK, CCDC149, CCDC148, ZNF57, UPP2, TBC1D2B, RAMP3, PTGR1, SOX7, GPR34, TRIM3, ADAM12, PDSS1, CCNA2, UBN2, TFF3, SEMA3B, ANGPTL8, OLIG1, TENT5A

Column: Table_1.xlsx-DEG_CODEL-Unnamed_148
Caption: study, we select the top 10, 20, 30, 50, 100, and 150 DERs (see **Supplementary Table 1**)  Click here for additional data file
Genes (62): POLN, CCNE1, CCDC148, LPL, NUDT5, NKX6-2, PPM1L, SAMTOR, ADAMTS6, ATP6V1H, EVPLL, ABHD17B, SRRM1, SMG8, ALOX15, CTSZ, ADAM12, DMBT1, AP3S2, TUB, BABAM1, HOXD10, OLIG1, KRT222, TEX12, ANGPTL8, VEGFC, GPR34, IL17RD, STRIP2, BICDL2, PITX1, ZNF805, RAMP3, CFC1B, ITSN1, MRPL10, IGBP1, HOMER2, TSKS, GAL3ST3, MPG, CACNA1C, TRIM3, RAB37, DNAAF9, FAM13C, MTCH1, CC2D2A, TCP11L1, TP53INP2, ITGAE, SIGLEC9, TEC, GHRHR, HMBS, FAT3, PSMD2, C5, TRAPPC2, HCN1, OR4N2

Column: Table_1.xlsx-DEG_CODEL-Unnamed_149
Caption: study, we select the top 10, 20, 30, 50, 100, and 150 DERs (see **Supplementary Table 1**)  Click here for additional data file
Genes (74): HMBS, KIN, VEGFC, SLC2A5, STRIP2, PPP1R1B, SIGLEC9, NKX6-2, MESP2, CNIH1, CCDC149, ABHD17B, EVPLL, ZMAT3, TSLIG3A, BSDC1, PPP1R1C, IGBP1, SMAD7, CFC1B, BICDL2, EEF1A1, GAS6, EVI2B, SRRM1, HOXA3, CTSZ, TSG101, CCDC60, TRRAP, SMG8, TFF3, GAL3ST3, KLHDC8A, DLL3, ACOT13, CUEDC2, TLCD3B, UPP2, PBXIP1, AP3S2, ACOX2, HCN1, ERC2, GHRHR, PITX1, PLEK, TSKS, BTBD10, ANGPTL8, STX1A, DLL4, RCAN3, ACE2, PDE4C, CDH19, LRMDA, PCNT, CEP126, RFX6, KNSTRN, GPR34, FAM25G, FAM194C, NPAS3, TP53INP2, LPL, ARPC5, NAB1, NUDT5, HOMER2, RAMP3, TEC, CCDC148

Column: Table_1.xlsx-DEG_CODEL-Unnamed_150
Caption: study, we select the top 10, 20, 30, 50, 100, and 150 DERs (see **Supplementary Table 1**)  Click here for additional data file
Genes (75): ERC2, UPRT, BICDL2, GAS6, TFF3, CCNE1, PSMD2, ATP2A3, TBC1D2B, TCF4, ABHD17B, TLCD3B, NUDT5, TRMT6, TRAM1L1, PLEK, BTBD9, CNIH1, UPP2, SEL1L, STRIP2, MSLN, POLN, RAB37, SACM1L, BABAM1, MRPS18B, OLIG1, GIPC2, EVI2B, PPOX, VEGFC, PRR30, TSKS, SRRM1, HPCAL4, SLC39A9, ADAM12, SHISA4, NPAS3, LPL, ITSN1, SIGLEC9, C20orf96, OPN1SW, IL17RD, MRPL10, FAM25G, GHRHR, CTSZ, TMEM14A, TSLIG3A, DYNC1I1, CBFA2T2, OPN1LW, PCNT, KLHDC8A, EVPLL, PTGR1, CCNA2, ACOX2, PDSS1, PPP1R1B, STX1A, SLC15A3, TRIM3, HCN1, CCDC149, ANGPTL8, KRT222, RAMP3, DACT2, KIN, RPL26L1, GDA

Column: Table_1.xlsx-DEG_IDH-Unnamed_1
Caption: study, we select the top 10, 20, 30, 50, 100, and 150 DERs (see **Supplementary Table 1**)  Click here for additional data file
Genes (6): PTPRA, NAT8, ANKRD36C, COL27A1, MAPK13, GJA9

Column: Table_1.xlsx-DEG_IDH-Unnamed_2
Caption: study, we select the top 10, 20, 30, 50, 100, and 150 DERs (see **Supplementary Table 1**)  Click here for additional data file
Genes (10): HNRNPH2, NAT8, GCNT1, MAPK13, PTPRA, COL27A1, CHLSN, RAB25, ANKRD36C, GJA9

Column: Table_1.xlsx-DEG_IDH-Unnamed_3
Caption: study, we select the top 10, 20, 30, 50, 100, and 150 DERs (see **Supplementary Table 1**)  Click here for additional data file
Genes (16): MAPK13, CIB2, PTPRA, HNRNPH2, KCTD9, ZFP69, ZNF680, TAP2, NAT8, GCNT1, COL27A1, GJA9, ANKRD36C, CLDN9, RAB25, CHLSN

Column: Table_1.xlsx-DEG_IDH-Unnamed_4
Caption: study, we select the top 10, 20, 30, 50, 100, and 150 DERs (see **Supplementary Table 1**)  Click here for additional data file
Genes (16): GJA9, NAT8, ZFP69, ZNF680, TAP2, HNRNPH2, CHLSN, CIB2, PTPRA, COL27A1, MAPK13, LCN1, ANKRD36C, RAB25, KCTD9, GCNT1

Column: Table_1.xlsx-DEG_IDH-Unnamed_5
Caption: study, we select the top 10, 20, 30, 50, 100, and 150 DERs (see **Supplementary Table 1**)  Click here for additional data file
Genes (17): KCTD9, ANKRD36C, GLIS2, ZFP69, COL27A1, ZNF680, HNRNPH2, SEL1L2, MAPK13, GJA9, TAP2, CIB2, PTPRA, PVR, RAB25, CHLSN, GCNT1

Column: Table_1.xlsx-DEG_IDH-Unnamed_6
Caption: study, we select the top 10, 20, 30, 50, 100, and 150 DERs (see **Supplementary Table 1**)  Click here for additional data file
Genes (16): ZNF680, MAPK13, CIB2, PTPRA, COL27A1, GJA9, PGGT1B, HNRNPH2, GCNT1, ZFP69, RAB25, TAP2, ANKRD36C, GLIS2, CHLSN, KCTD9

Column: Table_1.xlsx-DEG_IDH-Unnamed_7
Caption: study, we select the top 10, 20, 30, 50, 100, and 150 DERs (see **Supplementary Table 1**)  Click here for additional data file
Genes (18): RAB25, GJA9, TAP2, PVR, COL27A1, CIB2, KCTD9, LVRN, MAPK13, GCNT1, ZFP69, PGGT1B, CHLSN, PTPRA, HNRNPH2, ANKRD36C, ZNF680, GLIS2

Column: Table_1.xlsx-DEG_IDH-Unnamed_8
Caption: study, we select the top 10, 20, 30, 50, 100, and 150 DERs (see **Supplementary Table 1**)  Click here for additional data file
Genes (18): COL27A1, ANKRD36C, DNAI1, PVR, GJA9, HNRNPH2, CHLSN, TAP2, GCNT1, KCTD9, MAPK13, PGGT1B, ZNF680, CLDN9, CIB2, ZFP69, PTPRA, RAB25

Column: Table_1.xlsx-DEG_IDH-Unnamed_9
Caption: study, we select the top 10, 20, 30, 50, 100, and 150 DERs (see **Supplementary Table 1**)  Click here for additional data file
Genes (19): GLIS2, PPP1R42, PTPRA, IMPA2, ZFP69, GCNT1, CHLSN, HNRNPH2, KCTD9, COL27A1, TAP2, GJA9, ANKRD36C, RAB25, MAPK13, PVR, ZNF680, PGGT1B, CIB2

Column: Table_1.xlsx-DEG_IDH-Unnamed_10
Caption: study, we select the top 10, 20, 30, 50, 100, and 150 DERs (see **Supplementary Table 1**)  Click here for additional data file
Genes (20): GLIS2, GCNT1, GJA9, ZNF680, RAB25, KCTD9, MAPK13, CIB2, PTPRA, CHLSN, BARX1, IMPA2, FOXF2, ZFP69, HNRNPH2, METTL8, ANKRD36C, TAP2, PGGT1B, COL27A1

Column: Table_1.xlsx-DEG_IDH-Unnamed_11
Caption: study, we select the top 10, 20, 30, 50, 100, and 150 DERs (see **Supplementary Table 1**)  Click here for additional data file
Genes (20): FOXF2, PVR, GLIS2, C1orf74, KCTD9, CHLSN, LVRN, PGGT1B, ZNF680, ANKRD36C, CIB2, IMPA2, RAB25, GJA9, GCNT1, ZFP69, MAPK13, TAP2, PTPRA, HNRNPH2

Column: Table_1.xlsx-DEG_IDH-Unnamed_12
Caption: study, we select the top 10, 20, 30, 50, 100, and 150 DERs (see **Supplementary Table 1**)  Click here for additional data file
Genes (22): ZNF680, GJA9, MAPK13, IMPA2, SMYD5, LCN1, PTPRA, FOXF2, PVR, GCNT1, TMEM204, HNRNPH2, PGGT1B, NAPEPLD, RAB25, CIB2, ZFP69, SLFN12, KCTD9, CHLSN, ANKRD36C, GLIS2

Column: Table_1.xlsx-DEG_IDH-Unnamed_13
Caption: study, we select the top 10, 20, 30, 50, 100, and 150 DERs (see **Supplementary Table 1**)  Click here for additional data file
Genes (21): PGGT1B, CHLSN, KRABD5, ZNF680, TMEM204, KCTD9, FOXF2, CLDN9, PVR, ZFP69, GCNT1, TAP2, ANKRD36C, MSS51, GLIS2, HNRNPH2, CIB2, LCN1, IMPA2, RAB25, SLFN12

Column: Table_1.xlsx-DEG_IDH-Unnamed_14
Caption: study, we select the top 10, 20, 30, 50, 100, and 150 DERs (see **Supplementary Table 1**)  Click here for additional data file
Genes (22): CLDN9, KCTD9, GJA9, NAPEPLD, CHLSN, TAP2, PGGT1B, RAB25, GLIS2, PVR, IMPA2, WWC3, GCNT1, TMEM204, ZNF680, HNRNPH2, MAPK13, ZFP69, ANKRD36C, SLFN12, SMYD5, CIB2

Column: Table_1.xlsx-DEG_IDH-Unnamed_15
Caption: study, we select the top 10, 20, 30, 50, 100, and 150 DERs (see **Supplementary Table 1**)  Click here for additional data file
Genes (21): IMPA2, GJA9, GCNT1, IRAK1BP1, GLIS2, SEL1L2, TMEM204, CIB2, FOXF2, KCTD9, RAB25, LCN1, TAP2, ZFP69, ZNF680, PVR, HNRNPH2, CLDN9, SLFN12, PGGT1B, CHLSN

Column: Table_1.xlsx-DEG_IDH-Unnamed_16
Caption: study, we select the top 10, 20, 30, 50, 100, and 150 DERs (see **Supplementary Table 1**)  Click here for additional data file
Genes (26): PVR, SMYD5, CHLSN, MSS51, TAP2, KRABD5, DNAI1, NAPEPLD, GLB1L2, HNRNPH2, GCNT1, GLIS2, ZFP69, KCTD9, CIB2, RAB25, IMPA2, HAPSTR1, IRAK1BP1, CLDN9, PGGT1B, SLC4A2, LCN1, GJA9, ZNF680, WWC3

Column: Table_1.xlsx-DEG_IDH-Unnamed_17
Caption: study, we select the top 10, 20, 30, 50, 100, and 150 DERs (see **Supplementary Table 1**)  Click here for additional data file
Genes (26): FOXF2, KRABD5, TMEM204, ZNF680, PVR, SEL1L2, TAP2, MSS51, PGGT1B, GLIS2, PRICKLE3, KCTD9, IRF3, LCN1, NAPEPLD, CHLSN, HNRNPH2, SMYD5, PPP1R42, IMPA2, SLFN12, CIB2, RAB25, ZFP69, GCNT1, LVRN

Column: Table_1.xlsx-DEG_IDH-Unnamed_18
Caption: study, we select the top 10, 20, 30, 50, 100, and 150 DERs (see **Supplementary Table 1**)  Click here for additional data file
Genes (29): TMEM204, HNRNPH2, SLFN12, RAB25, GJA9, IMPA2, GLIS2, PVR, LCN1, CIB2, ZFP69, KCTD9, WWC3, NAPEPLD, PGGT1B, MSS51, FOXF2, IRAK1BP1, LVRN, GCNT1, KRABD5, PPP1R42, CHLSN, ZNF680, ADRA1D, DNAI1, GLB1L2, TAP2, SMYD5
